Gene lists read by software from the paper's tables and supplementary files (Rummagene). Names were converted to human gene symbols, whatever the organism studied; row order is not kept.

Genes (865): A1CF, ABRAXAS1, ABRAXAS2, ACTB, ACTL6A, ACTL6B, ACTR2, ACTR3, ACTR3B, ACTR5, ACTR6, ACTR8, ADNP, AEBP2, AHCTF1, AICDA, AIRE, AKAP1, ALKBH1, ALKBH3, ANP32A, ANP32B, ANP32E, APBB1, APEX1, APOBEC1, APOBEC2, APOBEC3A, APOBEC3B, APOBEC3C, APOBEC3D, APOBEC3F, APOBEC3G, APOBEC3H, ARID1A, ARID1B, ARID2, ARID3A, ARID3B, ARID3C, ARID4A, ARID4B, ARID5A, ARID5B, ARRB1, ASCL1, ASCL2, ASF1A, ASF1B, ASH1L, ASH2L, ASXL1, ASXL2, ASXL3, ATAD2, ATAD2B, ATF2, ATF7IP, ATM, ATN1, ATR, ATRX, ATXN7, ATXN7L3, AURKA, AURKB, AURKC, BABAM1, BABAM2, BACC1, BAG6, BAHD1, BANF1, BANF2, BANP, BAP1, BARD1, BAZ1A, BAZ1B, BAZ2A, BAZ2B, BBX, BCL10, BCOR, BCORL1, BMAL1, BMI1, BOD1, BPTF, BRCA1, BRCA2, BRCC3, BRD1, BRD2, BRD3, BRD4, BRD7, BRD8, BRD9, BRDT, BRMS1, BRMS1L, BRPF1, BRPF3, BRWD1, BRWD3, BTAF1, BUB1, CARM1, CBX1, CBX2, CBX3, CBX4, CBX5, CBX6, CBX7, CBX8, CDC6, CDC73, CDK1, CDK17, CDK2, CDK3, CDK5, CDK7, CDK9, CDY1, CDY2A, CDYL, CDYL2, CECR2, CENPC, CHAF1A, CHAF1B, CHD1, CHD1L, CHD2, CHD3, CHD4, CHD5, CHD6, CHD7, CHD8, CHD9, CHEK1, CHMP1A, CHMP1B, CHRAC1, CHTOP, CHUK, CIC, CIRSR, CIT, CLNS1A, CLOCK, CRB2, CREBBP, CSNK2A1, CTBP1, CTBP2, CTCF, CTCFL, CTR9, CUL1, CUL2, CUL3, CUL4A, CUL4B, CUL5, CXXC1, DAPK3, DAXX, DBF4, DBF4B, DDB1, DDB2, DDX21, DDX50, DEK, DHX30, DIDO1, DMAP1, DNAJC1, DNAJC2, DND1, DNMT1, DNMT3A, DNMT3B, DNMT3L, DNTT, DNTTIP2, DOT1L, DPF1, DPF2, DPF3, DPPA3, DPY30, DR1, DTX3L, DUSP1, DZIP3, E2F6, EED, EHMT1, EHMT2, EID1, EID2, EID2B, ELP1, ELP2, ELP3, ELP4, ELP5, ELP6, EMSY, ENY2, EP300, EP400, EPC1, EPC2, ERBB4, ERCC6, ERCC6L, ERCC6L2, EXOSC1, EXOSC2, EXOSC3, EXOSC4, EXOSC5, EXOSC6, EXOSC7, EXOSC8, EXOSC9, EYA1, EYA2, EYA3, EYA4, EZH1, EZH2, FBL, FBRS, FBRSL1, FBXL19, FMR1, FOXA1, FOXO1, FOXP1, FOXP2, FOXP3, FOXP4, FTO, FXR1, FXR2, GABRG1, GADD45A, GADD45B, GADD45G, GATAD1, GATAD2A, GATAD2B, GFI1, GFI1B, GLYATL1, GLYR1, GSE1, GTF2I, GTF3C1, GTF3C4, HASPIN, HAT1, HBP1, HCFC1, HCFC2, HDAC1, HDAC10, HDAC11, HDAC2, HDAC3, HDAC4, HDAC5, HDAC6, HDAC7, HDAC8, HDAC9, HDGF, HELLS, HIF1AN, HINFP, HIRA, HIRIP3, HJURP, HLCS, HLTF, HMG20A, HMG20B, HMGA1, HMGA2, HMGB1, HMGB2, HMGB3, HMGN1, HMGN2, HMGN3, HMGN4, HMGN5, HNF1A, HNRNPA1, HP1BP3, HR, HSPA1A, HUWE1, IDH1, IDH2, IFIT3, IGFBP7, IKZF1, IKZF3, ING1, ING2, ING3, ING4, ING5, INO80, INO80B, INO80C, INO80D, INO80E, JADE1, JADE2, JADE3, JAK2, JARID2, JDP2, JMJD1C, JMJD4, JMJD6, JMJD7, JMJD8, JPT1, KANSL1, KANSL2, KANSL3, KAT2A, KAT2B, KAT5, KAT6A, KAT6B, KAT7, KAT8, KDM1A, KDM1B, KDM2A, KDM2B, KDM3A, KDM3B, KDM4A, KDM4B, KDM4C, KDM4D, KDM4E, KDM5A, KDM5B, KDM5C, KDM5D, KDM6A, KDM6B, KDM7A, KDM8, KEAP1, KMT2A, KMT2B, KMT2C, KMT2D, KMT2E, KMT5A, KMT5B, KMT5C, L3MBTL1, L3MBTL2, L3MBTL3, L3MBTL4, LAS1L, LBR, LEO1, LMNA, LMNB1, LMNB2, LRWD1, MAP3K7, MAPKAPK3, MASTL, MAX, MAZ, MBD1, MBD2, MBD3, MBD4, MBD5, MBD6, MBIP, MBTD1, MCRS1, MDC1, MDM2, MDM4, MEAF6, MECOM, MECP2, MEN1, MGA, MGMT, MIER1, MIER2, MIER3, MIS18BP1, MLLT1, MLLT10, MLLT3, MLLT6, MOCS1, MORF4L1, MORF4L2, MOV10, MPHOSPH8, MRGBP, MSH6, MSL1, MSL2, MSL3, MST1, MTA1, MTA2, MTA3, MTF2, MYBBP1A, MYO1C, MYSM1, NAA60, NAP1L1, NAP1L2, NAP1L3, NAP1L4, NAP1L5, NASP, NAT10, NBN, NCOA1, NCOA2, NCOA3, NCOA4, NCOA5, NCOA6, NCOA7, NCOR1, NCOR2, NEK6, NEK9, NFRKB, NFYB, NFYC, NIPBL, NOC2L, NPAS2, NPM1, NPM2, NSD1, NSD2, NSD3, NSL1, NUCLEOLIN, OGA, OGT, ORC1, ORC2, PADI1, PADI2, PADI3, PADI4, PAF1, PAGR1, PAK2, PARG, PARP1, PARP2, PARP3, PARP4, PATZ1, PAXIP1, PBK, PBRM1, PCGF1, PCGF2, PCGF3, PCGF5, PCGF6, PCNA, PDP1, PDS5A, PDS5B, PELP1, PES1, PHC1, PHC2, PHC3, PHF1, PHF10, PHF12, PHF13, PHF14, PHF19, PHF2, PHF20, PHF20L1, PHF21A, PHF21B, PHF23, PHF3, PHF6, PHF7, PHF8, PHIP, PIWIL4, PKM, PKN1, POGZ, POLE3, PPARGC1A, PPM1G, PPP2CA, PPP4C, PPP4R2, PPP4R3A, PPP4R3B, PPP4R3C, PRC1, PRDM1, PRDM10, PRDM11, PRDM12, PRDM13, PRDM14, PRDM15, PRDM16, PRDM2, PRDM4, PRDM5, PRDM6, PRDM7, PRDM8, PRDM9, PRKAA1, PRKAA2, PRKAB1, PRKAB2, PRKAG1, PRKAG2, PRKAG3, PRKCA, PRKCB, PRKCD, PRKDC, PRMT1, PRMT2, PRMT3, PRMT5, PRMT6, PRMT7, PRMT8, PRMT9, PRPF31, PRR12, PRR14, PSIP1, PWWP2B, PYGO1, PYGO2, RAC3, RAD51, RAD54B, RAD54L, RAD54L2, RAG1, RAG2, RAI1, RARA, RB1, RBBP4, RBBP5, RBBP7, RBP1, RBX1, RCC1, RCOR1, RCOR2, RCOR3, REST, REV1, RING1, RIOX1, RIOX2, RIT1, RLIM, RMI1, RNF168, RNF17, RNF2, RNF20, RNF40, RNF8, RPS6KA3, RPS6KA4, RPS6KA5, RRP8, RSAD1, RSF1, RTF1, RUVBL1, RUVBL2, RYBP, SAFB, SAP130, SAP18, SAP25, SAP30, SAP30L, SATB1, SATB2, SCMH1, SCML1, SCML2, SCML4, SENP1, SENP3, SET, SETBP1, SETD1A, SETD1B, SETD2, SETD3, SETD4, SETD5, SETD6, SETD7, SETD9, SETDB1, SETDB2, SETMAR, SF3B1, SF3B3, SFMBT1, SFMBT2, SFPQ, SGF29, SHPRH, SIN3A, SIN3B, SIRT1, SIRT2, SIRT3, SIRT4, SIRT5, SIRT6, SIRT7, SKP1, SLF1, SMARCA1, SMARCA2, SMARCA4, SMARCA5, SMARCAD1, SMARCAL1, SMARCB1, SMARCC1, SMARCC2, SMARCD1, SMARCD2, SMARCD3, SMARCE1, SMC1A, SMCHD1, SMYD1, SMYD2, SMYD3, SMYD4, SMYD5, SNAI2, SND1, SP1, SP100, SP110, SP140, SPEN, SPOP, SRCAP, SRRM2, SRSF1, SRSF3, SS18L1, SS18L2, SSRP1, STK31, STK4, SUDS3, SUPT16H, SUPT3H, SUPT6H, SUPT7L, SUV39H1, SUV39H2, SUZ12, SYNCRIP, TADA1, TADA2A, TADA2B, TADA3, TAF1, TAF10, TAF12, TAF1L, TAF2, TAF3, TAF4, TAF5, TAF5L, TAF6, TAF6L, TAF7, TAF8, TAF9, TAF9B, TBL1XR1, TCF4, TDG, TDRD1, TDRD12, TDRD3, TDRD5, TDRD7, TDRD9, TDRKH, TERF1, TERF2, TET1, TET2, TET3, TEX10, TFDP1, TFF1, TFPT, TLE1, TLE2, TLE4, TLK1, TLK2, TNP1, TNP2, TONSL, TOP2A, TOP2B, TOPBP1, TOX, TOX2, TOX3, TOX4, TP53, TP53BP1, TRDMT1, TRIM16, TRIM24, TRIM27, TRIM28, TRIM33, TRRAP, TSPY1, TSPYL1, TSPYL2, TSPYL4, TSPYL5, TSPYL6, TSSK6, TTF2, TTK, TXN2, TYW5, UBE2A, UBE2B, UBE2D1, UBE2D3, UBE2E1, UBE2H, UBE2N, UBE2T, UBN1, UBR2, UBR5, UBR7, UBTF, UCHL5, UHRF1, UHRF2, UIMC1, UNK, USP11, USP12, USP15, USP16, USP17L2, USP21, USP22, USP3, USP36, USP44, USP46, USP49, USP7, UTY, VDR, VEZF1, VPS72, VRK1, WAC, WDR5, WDR77, WDR82, WSB2, XRCC1, YAF2, YEATS2, YEATS4, YWHAB, YWHAE, YWHAZ, YY1, ZBTB16, ZBTB24, ZBTB33, ZBTB38, ZBTB4, ZBTB7C, ZCWPW1, ZCWPW2, ZFAT, ZFP57, ZGPAT, ZHX1, ZHX2, ZHX3, ZMYM1, ZMYM2, ZMYM3, ZMYM4, ZMYM5, ZMYM6, ZMYND11, ZMYND8, ZNF217, ZNF516, ZNF532, ZNF541, ZNF592, ZNF687, ZNF711, ZNHIT1, ZRANB3, ZZZ3
Column: medi-102-e34281-s001.xlsx-Table_S1-Unnamed_1

Genes (777): A1CF, ACTB, ACTL6A, ACTL6B, ACTR2, ACTR3, ACTR3B, ACTR5, ACTR6, ACTR8, ADNP, AEBP2, AHCTF1, AIRE, AKAP1, ALKBH3, ANP32A, ANP32B, ANP32E, APBB1, APEX1, APOBEC1, APOBEC2, APOBEC3A, APOBEC3B, APOBEC3C, APOBEC3D, APOBEC3F, APOBEC3G, APOBEC3H, ARID1A, ARID1B, ARID2, ARID3A, ARID3B, ARID4A, ARID4B, ARID5A, ARID5B, ARRB1, ASCL1, ASCL2, ASF1A, ASF1B, ASH1L, ASH2L, ASXL1, ASXL2, ATAD2, ATAD2B, ATF2, ATF7IP, ATM, ATN1, ATR, ATRX, ATXN7, ATXN7L3, AURKA, AURKB, AURKC, BABAM1, BACC1, BAG6, BAHD1, BANF1, BANP, BAP1, BARD1, BAZ1A, BAZ1B, BAZ2A, BAZ2B, BBX, BCL10, BCOR, BCORL1, BMAL1, BMI1, BOD1, BPTF, BRCA1, BRCA2, BRCC3, BRD1, BRD2, BRD3, BRD4, BRD7, BRD8, BRD9, BRDT, BRMS1, BRMS1L, BRPF1, BRPF3, BRWD1, BRWD3, BTAF1, BUB1, CBX1, CBX2, CBX3, CBX4, CBX5, CBX6, CBX7, CBX8, CDC6, CDC73, CDK1, CDK17, CDK2, CDK3, CDK5, CDK7, CDK9, CDYL, CDYL2, CECR2, CENPC, CHAF1A, CHAF1B, CHD1, CHD1L, CHD2, CHD3, CHD4, CHD5, CHD6, CHD7, CHD8, CHD9, CHEK1, CHMP1A, CHMP1B, CHTOP, CHUK, CIC, CIRSR, CIT, CLNS1A, CLOCK, CRB2, CREBBP, CSNK2A1, CTBP1, CTBP2, CTCF, CTCFL, CTR9, CUL1, CUL2, CUL3, CUL4A, CUL4B, CUL5, CXXC1, DAPK3, DAXX, DBF4, DBF4B, DDB1, DDB2, DDX50, DEK, DHX30, DIDO1, DMAP1, DNAJC1, DNAJC2, DNMT1, DNMT3A, DNMT3B, DNTTIP2, DOT1L, DPF1, DPF2, DPF3, DPPA3, DPY30, DR1, DTX3L, DUSP1, DZIP3, E2F6, EED, EHMT2, EID1, EID2, EID2B, ELP2, ELP3, ELP4, ELP5, ELP6, ENY2, EP300, EP400, EPC1, EPC2, ERCC6, ERCC6L, ERCC6L2, EXOSC1, EXOSC2, EXOSC3, EXOSC4, EXOSC5, EXOSC6, EXOSC8, EXOSC9, EYA4, EZH1, EZH2, FBL, FBRS, FBRSL1, FBXL19, FMR1, FOXA1, FOXO1, FOXP1, FOXP2, FOXP3, FOXP4, FTO, FXR1, FXR2, GADD45A, GADD45B, GADD45G, GATAD1, GATAD2B, GFI1, GSE1, GTF2I, GTF3C1, GTF3C4, HAT1, HBP1, HCFC1, HCFC2, HDAC1, HDAC10, HDAC11, HDAC2, HDAC3, HDAC4, HDAC5, HDAC6, HDAC7, HDAC8, HDAC9, HELLS, HIF1AN, HINFP, HIRA, HIRIP3, HJURP, HLCS, HLTF, HMG20A, HMG20B, HMGA1, HMGA2, HMGB1, HMGB2, HMGB3, HMGN1, HMGN2, HMGN3, HMGN5, HNF1A, HNRNPA1, HP1BP3, HR, HSPA1A, HUWE1, IDH1, IDH2, IFIT3, IGFBP7, IKZF1, IKZF3, ING1, ING2, ING3, ING4, ING5, INO80, INO80B, INO80C, INO80D, INO80E, JADE1, JADE2, JADE3, JAK2, JARID2, JMJD1C, JMJD4, JMJD6, JMJD7, JMJD8, KANSL1, KANSL2, KANSL3, KAT2A, KAT2B, KAT6A, KAT6B, KAT7, KAT8, KDM1A, KDM2A, KDM2B, KDM3A, KDM3B, KDM4A, KDM4B, KDM4C, KDM4D, KDM5A, KDM5B, KDM5C, KDM5D, KDM6A, KDM6B, KDM7A, KDM8, KEAP1, KMT2A, KMT2B, KMT2C, KMT2D, KMT2E, KMT5A, KMT5B, KMT5C, L3MBTL1, L3MBTL2, L3MBTL3, L3MBTL4, LAS1L, LBR, LEO1, LMNB1, LMNB2, LRWD1, MAP3K7, MAPKAPK3, MASTL, MAX, MAZ, MBD1, MBD2, MBD3, MBD4, MBD5, MBD6, MBIP, MBTD1, MCRS1, MDC1, MDM2, MDM4, MEAF6, MECOM, MECP2, MEN1, MGA, MIER1, MIER2, MIER3, MIS18BP1, MLLT10, MLLT3, MLLT6, MOCS1, MORF4L1, MORF4L2, MOV10, MPHOSPH8, MRGBP, MSH6, MSL1, MSL2, MSL3, MST1, MTA1, MTA2, MTA3, MTF2, MYBBP1A, MYO1C, MYSM1, NAA60, NAP1L1, NAP1L2, NAP1L3, NAP1L4, NAP1L5, NASP, NBN, NCOA1, NCOA2, NCOA3, NCOA4, NCOA5, NCOA6, NCOA7, NCOR1, NCOR2, NEK6, NEK9, NFRKB, NFYB, NFYC, NIPBL, NOC2L, NPAS2, NPM1, NPM2, NSD1, NSL1, NUCLEOLIN, OGT, ORC1, ORC2, PADI1, PADI2, PADI3, PADI4, PAGR1, PAK2, PARG, PARP1, PARP2, PARP4, PATZ1, PAXIP1, PBK, PBRM1, PCGF1, PCGF2, PCGF3, PCGF5, PCGF6, PCNA, PDP1, PDS5A, PDS5B, PELP1, PES1, PHC1, PHC2, PHC3, PHF1, PHF10, PHF12, PHF13, PHF14, PHF19, PHF2, PHF20, PHF20L1, PHF21A, PHF3, PHF6, PHF7, PHF8, PHIP, PIWIL4, PKM, PKN1, POGZ, POLE3, PPARGC1A, PPM1G, PPP2CA, PPP4C, PPP4R2, PPP4R3A, PPP4R3B, PRC1, PRDM1, PRDM10, PRDM11, PRDM13, PRDM15, PRDM16, PRDM2, PRDM5, PRDM6, PRKAA1, PRKAA2, PRKAB1, PRKAB2, PRKAG1, PRKAG2, PRKCA, PRKCB, PRKCD, PRKDC, PRMT1, PRMT2, PRMT5, PRMT6, PRMT7, PRMT9, PRPF31, PRR12, PRR14, PSIP1, PWWP2B, PYGO1, PYGO2, RAC3, RAD51, RAD54B, RAD54L, RAD54L2, RAG1, RAI1, RARA, RBBP4, RBBP5, RBBP7, RBP1, RBX1, RCC1, RCOR1, RCOR3, REST, REV1, RING1, RIT1, RLIM, RMI1, RNF168, RNF2, RNF20, RNF40, RPS6KA3, RPS6KA4, RPS6KA5, RRP8, RSAD1, RSF1, RTF1, RUVBL1, RUVBL2, RYBP, SAFB, SAP130, SAP18, SAP25, SAP30, SAP30L, SATB1, SATB2, SCMH1, SCML1, SCML2, SCML4, SENP1, SENP3, SET, SETBP1, SETD1A, SETD1B, SETD2, SETD4, SETD5, SETD6, SETDB1, SETDB2, SETMAR, SF3B1, SF3B3, SFMBT1, SFMBT2, SFPQ, SGF29, SHPRH, SIN3A, SIN3B, SIRT1, SIRT3, SIRT4, SIRT5, SIRT6, SIRT7, SKP1, SLF1, SMARCA1, SMARCA2, SMARCA5, SMARCAD1, SMARCAL1, SMARCB1, SMARCC1, SMARCC2, SMARCD1, SMARCD2, SMARCD3, SMARCE1, SMC1A, SMCHD1, SMYD2, SMYD3, SMYD4, SMYD5, SNAI2, SP1, SP100, SP110, SP140, SPEN, SPOP, SRCAP, SRRM2, SRSF1, SRSF3, SS18L1, SS18L2, SSRP1, STK31, STK4, SUDS3, SUPT16H, SUPT3H, SUPT6H, SUPT7L, SUV39H1, SUV39H2, SUZ12, SYNCRIP, TADA1, TADA2A, TADA2B, TADA3, TAF1, TAF10, TAF12, TAF2, TAF3, TAF4, TAF5, TAF5L, TAF6, TAF6L, TAF8, TAF9, TAF9B, TBL1XR1, TCF4, TDG, TDRD1, TDRD12, TDRD3, TDRD5, TDRD9, TDRKH, TERF1, TERF2, TET1, TET2, TET3, TEX10, TFDP1, TFF1, TFPT, TLE2, TLE4, TLK1, TLK2, TONSL, TOP2A, TOP2B, TOPBP1, TOX, TOX2, TOX3, TOX4, TP53BP1, TRDMT1, TRIM16, TRIM24, TRIM27, TRIM28, TRIM33, TRRAP, TSPYL2, TSPYL4, TSPYL5, TSPYL6, TSSK6, TTF2, TTK, TXN2, TYW5, UBE2A, UBE2B, UBE2D1, UBE2H, UBE2N, UBE2T, UBR2, UBR5, UBR7, UBTF, UCHL5, UHRF1, UHRF2, UIMC1, UNK, USP11, USP12, USP15, USP16, USP21, USP22, USP3, USP36, USP44, USP46, USP49, VEZF1, VPS72, VRK1, WAC, WDR5, WDR77, WDR82, WSB2, XRCC1, YAF2, YEATS2, YEATS4, YWHAB, YWHAE, YWHAZ, YY1, ZBTB16, ZBTB24, ZBTB33, ZBTB38, ZBTB4, ZBTB7C, ZCWPW1, ZCWPW2, ZFAT, ZFP57, ZGPAT, ZHX1, ZHX2, ZHX3, ZMYM1, ZMYM2, ZMYM3, ZMYM4, ZMYM5, ZMYM6, ZMYND11, ZMYND8, ZNF217, ZNF516, ZNF532, ZNF541, ZNF592, ZNF687, ZNF711, ZNHIT1, ZRANB3, ZZZ3
Column: medi-102-e34281-s003.xlsx-Sheet1-Supplementary_Table_S3_The_relationship_between_CRs-related_genes_and_lncRNAs

Paper: PMC10344484
